Paper: PMC7215208
Gene lists read by software from the paper's tables and supplementary files (Rummagene). Names were converted to human gene symbols, whatever the organism studied; row order is not kept.

Column: FSN3-8-2512-s001.docx-1-Gene
Caption: was adjusted with cornstarch and casein to maintain the caloric and protein balance (Table **S1**)  Table S1‐S3  Click here for additional data file
Genes (5): DGAT1, DGAT2, FABP1, FASN, PPARA
